Paper: PMC7272456
Gene lists read by software from the paper's tables and supplementary files (Rummagene). Names were converted to human gene symbols, whatever the organism studied; row order is not kept.

Column: 41419_2020_Article_2638.nxml--Protein_target
Caption: and phosphatase inhibitors. Homogenization was performed using a sonicator set at 20% amplitude with **1**  Antibodies usedHK1HK2ARR3LDHAPKM2GLUT1p-PKM2 (Y105)VDACAKTp-AKT (S473)RHOACTBTUB1A1HRP-anti-rabbitHRP-anti-mouseAlexa 594 Anti-rabbitAlexa 488 Anti-mouse
Genes (9): ACTB AKT1 ARR3 HK1 HK2 LDHA PKM RHO SLC2A1
